Source: Rummagene, which extracts columns of genes from supplementary tables. Genes are given as human symbols even where the study used another organism, and not in the table's order.

Genes (5): CD86, IL6, IL10, MRC1, GAPDH
Column: 12974_2020_Article_1897.nxml--TNFα
Caption: The mRNA expression of target inflammation genes and potential M**1**  The specific sequences of the primersReverseIL1βIL6CD86IL10CD206GAPDH

Paper: PMC7477856
